Paper: PMC9364862 (part 3 of 4)
Gene lists read by software from the paper's tables and supplementary files (Rummagene). Names were converted to human gene symbols, whatever the organism studied; row order is not kept.

Column: 41586_2022_5060_MOESM25_ESM.xlsx-Fig_1e-Unnamed_0
Genes (20): FASN, CPA3, C1QA, DCN, MYH7, MYH11, CD8A, PDGFRA, RYR2, MKI67, GPAM, KIT, NRXN1, VWF, RGS5, ABCC9, CD14, PECAM1, MYLK, IL7R

Column: 41586_2022_5060_MOESM25_ESM.xlsx-Fig_1g-Unnamed_0
Genes (17): PDGFRA, CD8A, PECAM1, DCN, NRXN3, NRXN1, IL7R, MYH11, ABCC9, MYLK, RGS5, TTN, CD14, VWF, C1QA, MYH7, RYR2

Column: 41586_2022_5060_MOESM14_ESM.xlsx-CM-name
Genes (943): PPARGC1B, KLHL38, RBM24, EXTL1, SYDE2, BEND2, PLA2G4F, MLIP, PRSS56, RANGAP1, SCRT2, TXNL4B, ANKRD9, PLEKHM2, C1orf116, ZNF154, PDK2, MICAL3, NPAS2, SHISA4, TP53TG5, LSMEM2, SNAP47, RSPH3, IRX6, IGF1R, PLEKHA7, COX10, NDRG3, PLCL2, B3GLCT, ADHFE1, CORIN, LRRC39, FAM124A, ADRA1A, TBX5, LMOD3, ITGA7, PPTC7, GOT2, SDC4, HACD1, MEIS1, PARP1, RCAN2, CHADL, CHRNA10, KBTBD12, BCL11A, FITM1, MLH1, FAM131C, KCNK3, CKM, USP13, VSTM2L, KLF15, CXXC4, SCTR, SCN2B, PLPP7, FPGT-TNNI3K, DNAJC5G, TANC1, ANO5, RNF115, ENTPD6, IL22RA1, ADIG, SFRP1, ASCC2, ASPG, CASQ1, COBL, SPTBN5, PLCXD3, H6PD, FUBP3, GPR75, DUSP8, SYNM, SIPA1L2, EXOG, DSG2, LRP4, ASB15, SLC22A7, PAM, BLOC1S1, MAPKAPK3, HIF3A, UQCRB, STARD7, PLIN4, CLCNKA, MYH14, ZNRF1, DDO, P2RY2, ATPAF2, PAQR9, NIBAN1, MTCH1, SCN5A, GALNT16, P2RX5, MRPS23, MYOT, KCNK1, PFKM, PTPN3, MYL12B, METAP1, MAP3K20, TUB, C1QTNF8, PPM1K, RABL2A, AQP7, SEMA3C, PLD6, HHATL, SLC6A8, SLX9, KCNJ11, KCNJ2, MZB1, IRS1, TOGARAM2, FOXN4, C10orf62, FABP3, KCNJ4, VWC2, SSTR5, HSPB8, SLC30A2, IDI2, PPP1R14C, PLA2G12B, TAS2R46, NISCH, TBC1D21, PROB1, MYOZ1, NDFIP2, AZGP1, KCNJ5, PFKFB2, TPST2, MOGAT2, CRIP3, GPT, DOK7, REEP1, TPM1, PTP4A3, RAB15, EPM2AIP1, PPARGC1A, PLN, TRPM4, CASZ1, DLAT, SMPX, ATP5MG, TACC2, CDH16, HSPB3, PLXNB1, PTPN21, HOGA1, DHX32, GATA4, MYL7, SULT4A1, SAMD14, CCDC127, PHACTR1, CHCHD10, SLC6A17, CELSR1, SLC7A8, MROH7, CHPT1, SPDEF, ICMT, PATJ, AKAP1, CASQ2, STK35, MBTPS1, F3, ADAM23, PLA2G15, TMPRSS4, MYL3, FSD2, GPR22, ADCY5, TMEM178B, GCNT2, FRMD5, PDE1C, SETD6, LDB3, FAM47E-STBD1, DNAJA4, FAM222A, PVR, MYLK3, NPPB, RYR2, SMCO1, EDC4, ACIN1, STRADB, OPN4, GREB1L, COG5, FHOD3, ESYT3, ACSBG1, TBX20, PHKG1, FGF12, MEIS2, C5orf47, KLHL25, TOM1, VPREB3, SPTB, OTOS, UNC45B, MPC1, SYT7, CLDN12, GPAT3, CLGN, TSLIG2, CMYA5, TNNT1, TPGS2, ATP2A2, GAS2L2, CHST10, RRAD, SRL, TTN, CYFIP2, PLAC8L1, SYNPO, ALDOC, PEX11A, TCAP, HPN, SAMTOR, HOMER1, SAMD4A, PNMT, TRIM55, TRMU, CTXND1, NLE1, C14orf180, LMAN1L, HADHB, PKIA, SPX, RBM20, USP31, SMARCB1, PI4K2A, TDRD9, KDF1, UBE2O, TEX35, SPATA19, CCDC63, IFITM10, EFNA5, PLEKHF1, PRRT4, CIDEA, AAK1, TST, EYA4, ACTA1, KCNAB2, DBNDD2, GDAP1L1, XPR1, OSBPL2, WDR31, CDPF1, YBX2, ALPK3, TMEM182, CMBL, PPP1R12B, HCLS1, LAMB3, SPPL2A, MMP11, OXTR, KRTAP19-1, CRH, SCX, SH3RF2, SLC13A4, EBLN2, PPP1R42, LSMEM1, SMYD2, LPL, ITGA3, TTC22, SLC38A1, TMEM120B, DEFB135, SLC20A2, PARD6B, GFAP, GLYR1, MPL, FAM227A, ASB11, SYNDIG1, IRX4, DIXDC1, THSD4, BDNF, PPP1R13B, MKRN2OS, LRRC14B, ZNF233, CIBAR1, NMRK2, SCUBE3, MTUS2, PGAP3, MYOM2, GPC1, JPH2, KY, RAB11FIP4, ATP1A2, BAG3, EMC10, PITPNM2, SGCA, NNT, ATP1A4, CDH2, HSPB2, IRF6, MYH6, FILIP1, NDUFAB1, TRIM54, ST8SIA2, CHRND, OSGIN1, SLC33A2, ADSS1, FHIP1A, AKAP6, ARHGAP23, ACAD10, HIP1R, GTF2IRD1, SHISA8, DBNL, KRT35, GPR148, KLHL30, OBSL1, CABIN1, KRTAP12-2, G0S2, SPMIP1, THRSP, MT1HL1, MTR, MYH7, KLHL3, CCNJL, SLC7A2, FSTL1, SLC35D3, ST3GAL6, YOD1, SBK3, NKX2-5, TMEM38B, KANK1, ZBTB43, GINS3, PRKAG2, SH3BGR, TMEM164, TANGO2, GOLGA8S, ALS2CL, TUBA8, CACNA1C, CADM1, KBTBD13, SLC1A3, VXN, FLRT1, PERM1, INSM1, TSPAN32, RBM38, POPDC3, DPY19L2, PPIL1, CACNG1, SNTA1, ASB14, TNNI1, GCNA, UCN, B3GALNT1, E2F8, SORT1, GPR52, TAS1R3, SVIL, SGCG, EEFSEC, PPP5C, KIAA0232, BNIP3, TMC6, DDT, SLIT1, PCMTD2, CYP2J2, LRRN4, MYOD1, DPYSL4, LRRFIP2, RPP30, SNX22, PARVA, HRH2, ENPP5, NALF2, UBE2N, DMAC2, SLC12A7, CTNNAL1, FAM151A, DDI2, TRAK2, KCNH2, MYOM3, LCLAT1, GABRA4, FBXO40, PSAPL1, HCRTR1, GOLGA8B, RILPL1, EPB41L4B, KLHL31, JMJD4, TCF24, DDX60, JPH1, TNNI3, KLHL41, VN1R1, AFG3L2, RP9, PKP2, GCOM1, FXN, DISP2, CHURC1, LIPE, JAZF1, SCN10A, SLC7A6, ASB10, CDIN1, ALDH1L1, ERICH5, C11orf21, GNB3, IRX3, JOSD2, GDF2, FBXO32, SLC26A9, CELA2B, CAVIN4, PPP1R3C, TMEM179, KIF21A, ROR1, FYB2, SFRP5, GALNT17, MARCHF11, KCND3, DNASE1L2, TMEM240, PTDSS1, XK, DGKG, NHLRC2, MYO18B, NEDD4L, GPSM1, CD160, ATP1B1, SEMA4B, NPM2, CMTM5, ACTC1, FBXW8, NRN1L, B3GNT8, KLHL34, CCDC186, TMEM82, PARM1, SLC25A18, GATB, USP46, OPLAH, MADD, KRTAP16-1, GRIK5, PPFIA4, ASB16, MPP2, ASIC4, PM20D1, ZDHHC13, SLC2A4, MDH2, ST8SIA5, CTCFL, MRAS, PXDNL, WFIKKN2, TMOD1, PGM1, RAF1, RHOD, TBC1D4, MFN2, CRLS1, ITGB1BP2, ATP5MJ, TMEM71, LARGE1, DMWD, HAND2, ART5, ZBTB47, COL23A1, GRAMD2A, PRUNE1, ZNF91, SLC2A1, SLC41A1, TCP11L2, C2orf76, ITGAD, STPG3, TRUB1, TMT1B, CRYAB, CERS6, OGDH, PM20D2, BMP7, PDE7A, SMTNL2, MYZAP, SMIM22, SNRPN, CASTOR2, HEY2, SLC25A4, TMEM252, ECT2L, UQCRC1, ELFN1, ERLN, LAD1, ADAMTS7, TNNT2, MISFA, VSNL1, IP6K3, PGM5, GRIP2, ASAH1, ENTREP1, CDCA7L, SYNPO2, PDE3A, ABLIM1, MPV17, NUAK1, GSG1L2, CSRP3, SLC30A3, NUDCD3, AXIN2, ZNF772, BSPRY, ANKRD18A, COQ10A, COX6A2, ACSS1, ARIH2, MYOZ2, WHAMM, HCN4, ANKRD2, GATA5, ZDHHC8, DIRAS1, PRSS48, SPATA31G1, ACAT1, MYOCD, CCN5, AKAP9, INHA, ELF3, MYOM1, ATCAY, ALDOB, FAM181A, MB, TTBK1, NECAB2, ATG14, SUN5, GRAMD1B, ACTL7A, PANK1, C4BPB, MMP15, CLUH, MLYCD, EDAR, PAPPA2, PPP1R16A, CSDC2, KRTAP19-7, CFAP61, CAMK2B, VAT1L, DSP, TKT, HPCA, RNF150, NRAP, ARLN, DKK3, LRRC10, ANKK1, TSPAN9, LAPTM4B, EHD3, ILDR2, ECHDC2, ITPK1, IGSF9B, PDLIM5, LRRC52, CPEB4, SLC25A34, TESC, ESRRG, MYADML2, BMPR1A, USP2, NUDT4, ARVCF, SLC29A2, PLCL1, GOT1, SEPTIN5, RASL10B, DNAJC11, CACNB2, DMTN, DNAAF3, RETREG1, ESR2, NR2E3, GJA3, SLC38A7, AOC1, SLC16A7, NR0B2, TNRC6A, DSC2, ASB18, OTULIN, DUSP26, PERP, CDS2, KCNJ8, COLQ, CEL, CRIP2, SPEG, MAPKAPK2, ITGA9, C22orf15, RAMP1, HPR, RD3L, SRARP, CIMIP2A, PDE4DIP, DES, ADPRHL1, MYL2, HPGDS, DAPK2, TTC39A, PRDM16, RTN4RL1, ECHDC3, SLC8A1, TLCD4, RRAGD, ART1, KRT32, HAND1, COX17, NOS1AP, GATA6, MRPL46, VANGL1, SORBS1, PKD2L2, NDUFAF5, PDZRN3, TNNI3K, PACSIN3, TLR9, FGF9, KRTAP29-1, CHRM2, CDK18, SGCD, STBD1, CCDC141, APOBEC2, SORBS2, PYGB, NUDT13, CKMT2, PRSS3, ARMH3, MPP3, UBAP1L, LMOD2, WNT5A, MACROD1, BNIP1, PAIP2B, PGAM2, USP28, DPF3, ZFP57, RORC, CAMK2D, CD8A, HOOK1, CCDC197, MYPN, RMND5A, SMYD1, PIGT, SLCO5A1, ATP5F1A, MTFR1, RTP3, KRABD3, FUT6, SBK2, SLC2A12, PDE6A, TECPR2, NRG2, LIN9, NDRG4, HOMER2, MYBPC3, NCAM1, TENM2, SYPL2, POPDC1, RCOR2, PDP2, C1orf198, PIP5K1B, TTI1, CCDC136, ALPK2, TMEM40, PALLD, SLC4A3, CKB, PRKAA2, HADH, POLR3H, ADRB1, TEX12, STC2, OR10P1, ANKRD27, PEMT, ACOT11, PRKACG, TGM7, PDK4, GPX2, SYCP3, KLHL7, PROX1, ZHX2, BSG, HSPB7, LRRC38, PCSK9, FAM180A, GMPR, MORN4, OBSCN, NIPSNAP3B, TRIM63, PDIK1L, ATP1A3, MZT2A, XIRP1, DNAJB5, ASB2, COQ8A, MTMR14, SLC23A1, CPNE5, RWDD3, ACACB, TGM5, FLNC, RAPSN, CAP2, DERL3, RBBP8NL, INSYN1, EDN2, PFKP, CCDC13, IL25, SLC39A3, TLCD4-RWDD3, PRIMA1, CXADR, TECRL, VDAC1, TNNC1, KCNA4, MRPS25, PDIA6, MYH7B, B4GALNT3, POPDC2, VLDLR, NDUFA5, MITF, NEBL, EEF1A2, MAPK4, ZNF622, CPLX3, TUBA3D, DTNA, LRRC2, TSPAN18, GPA33, SERPIND1, WNK2, SLC5A1, TRIM11, PGBD5, ADGRB2, CRIPTO, TUBA3E, DAPK3, SMIM5, FHL2, PLAAT2, NANOS1, RAP1GAP2, PPARA, INPP5J, PPP1R26, UBE2QL1, RBPMS2, DGAT2, GSS, KLHL40, TRDN, FITM2, NRTN, C10orf71, ZNF382, LCNL1, VSX1, AGPAT3, ANKRD1, ACO2, RBM28, SEMA3G, KCNH3, RIC3, RTP1, NGDN, PLEKHN1, SLC39A14, NEXN, FAM110C, ACTN2, ADCY6, SYNPO2L, DNAJC18, SNURF

Column: 41586_2022_5060_MOESM14_ESM.xlsx-Endo-name
Genes (732): OR10H2, RIPOR1, PLCG2, SEMA6A, CCM2L, OSMR, NHERF2, BST2, HOXA1, GNGT2, C20orf204, KCTD15, ITGA8, TFPI2, PHOSPHO1, SLCO2A1, HRCT1, NPDC1, GARRE1, OR4C16, SCN4A, LYPD2, EFNB2, CIMAP1B, CACNG6, ZFR2, JAM2, ANXA2R, H1-8, TIE1, ARAP3, LRRC8C, SEMA3F, CFAP161, BDKRB1, FLT4, SDR42E1, MUC2, TMEM234, RASSF10, F2RL3, CD9, NDRG1, TCP10L, ANGPTL8, LY6E, PIK3C2A, MYCT1, TLR4, SELE, MSX1, TAMALIN, UCN3, OR2M3, ACKR1, FCN1, CCL22, FZD4, ANKRD36B, RSAD2, OR2S2, PPP1R16B, AQP3, UBA7, ARHGEF15, SPARCL1, ISM1, OR1L4, SPATA13, CPNE2, SHE, CRHBP, TNFSF10, CDC42EP1, BOK, SH2D3C, PECAM1, MAPK11, FAM107A, EGFL7, HAS3, ABCA4, SCGB3A1, RAMP2, ENG, NOTCH1, KCNMB3, FAM114A2, PRKD2, NOS3, NRARP, MRGPRD, ZG16B, AHNAK2, ZNF750, SFTPB, OR6Q1, PIK3R3, SLC2A3, NEDD4, CARHSP1, NR5A2, HOXB4, MCF2L, ADA, IFI16, SHFL, MECOM, LSG1, EXD3, L1CAM, APLNR, MYDGF, OR9Q2, SHISA5, EIF3I, CD320, HYAL1, PABPC4L, OBP2B, CDC50B, KIF26A, TNFRSF10D, DDX43, TMIGD1, ODF4, TLNRD1, SIGIRR, CXCL2, ST8SIA4, EHD2, IFT20, MAMLD1, HOXA3, ITPRIPL1, SSTR4, DBN1, INS-IGF2, CLEC1A, ID1, EMP1, TRIM46, DGKE, SULF2, HOXB6, KIAA1549, SNTG2, CDC45, TREX1, CCL14, CD164L2, SLC15A3, CSHL1, KL, PRRG3, ERVV-1, CTTNBP2NL, ABO, TRPM1, FURIN, FOXI2, ANO9, TSNAX, MAGEB5, PIEZO1, HLA-DRB1, RPS28, WARS1, CA4, TRIM48, OR2V2, KDR, PAGE3, NRROS, CC2D1A, CEACAM21, PTPN5, ABHD16B, TSEN54, TMEM235, HLA-DOA, SLC48A1, PRG3, OR2D3, LRRC74A, CASP5, LCN6, JAG2, TM4SF18, MANSC1, CRACDL, MST1R, ADGRF1, HLX, IL27RA, CYP4A11, FATE1, OR10T2, GIPC3, CCDC68, HLA-DPA1, VPS25, BTLA, TAF13, CD79B, HYAL2, AKR1C4, ADGRF5, HLA-DQB1, OR52E6, DNAH17, DIPK2B, BTNL2, PRR29, ITGA1, ATAD3C, NTHL1, TSPAN1, FES, CD59, RBMS2, TSPAN16, ARSA, CYP4B1, CSF2RB, TMEM44, ZNF474, CHMP4C, SLC22A24, ICAM2, SPAAR, BPIFB3, HOXD8, CD74, BTN2A2, ABLIM3, HEPN1, TAGLN2, OR6F1, IFI27, ELK3, ADGRG3, FABP5, APOL3, LCN15, PREX2, CPNE8, PKN1, LRRC32, CASP4, AGPAT2, CIDEB, TDRP, IFITM3, ZC3HAV1, RINL, CPAMD8, IL4R, GIMAP4, PLVAP, PGF, APOL1, CARD14, GPR160, TMCC3, CALHM5, SH2D4B, APOLD1, GH1, OR10H3, KIF17, TPO, C1QTNF9, PCDH17, HOXD3, PXDN, CDT1, JCAD, ZNF71, MALL, SSTR1, OR10AG1, CFAP45, NR2C2AP, ZNF512B, CLEC9A, GMDS, SEMA4C, KITLG, C12orf42, DENND3, DLL1, RUMY3, PITPNC1, NOTCH4, ITM2A, CIMAP1D, HOXA5, TCEA2, FCN3, CRYBA4, OR4C11, BCL6B, RGS16, CDH5, OR56B4, RAI14, FMNL3, TNFRSF14, ARHGAP29, SLC25A47, ATF5, KIF25, RASGRF2, HID1, NOVA2, TIPE1, BAIAP2L1, CARD10, TMSB10, ADCY4, PGGHG, SLC35G2, LTB4R, FNDC11, SLC14A1, GPR143, FOXB1, LHX6, CALCRL, IQCK, DYNLT5, PRTG, DIPK1B, S1PR2, DOCK9, MVB12A, NEU2, TMEM204, SLFN5, ERG, DPRX, MYH1, ENDOD1, NDNF, MYO7B, ADAMTS10, ITGA10, AVPR2, TDRD10, ACVRL1, ADM5, CARD8, LRRC8A, C8orf33, BTNL8, KIAA1671, TECPR1, NPR1, SMAGP, ARRDC2, PELO, LTA, FUT1, SPATC1L, MGAT3, KLK12, RFTN1, TRIM25, CCDC88C, FBXO39, YES1, TBCD, LIMS2, TRIML1, FAM124B, PCDH12, SPRY4, CLEC14A, LGALS7, GPR78, SHROOM2, IZUMO1, RFLNB, VWA1, OTC, S100A16, SOX17, CRYBB3, SHANK3, ST6GALNAC1, TAOK2, BAALC, EPHB4, MPZL2, EMCN, FKBP1A, S1PR1, WT1, CDA, RFPL3, CNDP1, CD200, IDO1, OR8U1, MEOX1, RPH3AL, ISLR2, ADGRG1, WNT9B, SLC60A1, ANO2, NOSTRIN, BDKRB2, GBP4, TFF3, PTPRR, SHROOM4, RAMP3, XAF1, PDGFB, DOCK6, CPZ, CXCL17, DOC2B, PPP1R14A, THBD, HOXB3, ZNF366, GNAI2, LDB2, DPEP3, NTN5, BTNL3, GDF3, OAS3, KLHL5, TCF7L1, FOXC1, FGF21, ARHGEF25, CCDC188, NDUFA7, C2CD4C, CHRM1, MMRN2, OR8K5, JAK3, TCIM, MINDY4, INO80C, ZHX3, KIF2B, ZSCAN10, OR10A7, CDK17, ABCG1, TRIM28, PDE9A, CDC42EP2, SLC10A6, HLA-DQA1, TNFRSF4, STEAP1B, SSX1, KRTAP5-5, CASKIN2, FLI1, OR2M2, GNG11, HLA-E, C11orf91, TNFRSF18, MMP1, LCN2, KCNK7, ABI3, SYT4, TNNT3, RNASE1, STC1, PIP5K1C, GATA2, IFI35, PLPP2, EPAS1, TCF15, GBP7, CACNG7, ICAM1, EXOC3L2, STARD8, FZD6, KAZALD1, VSIG2, ICAM5, GNA15, BCAM, PKN3, TSPAN14, CLIC2, OR2V1, SMAD1, LIAT1, GDPD3, GIMAP8, RBP7, PMP2, FSCB, SDCBP2, PMM2, FSCN1, GNAT1, ST6GALNAC3, LCK, HOXD4, GIMAP7, PALM, BTN3A3, RGCC, NANOS2, ZDHHC12, OR10H5, ALAS1, CACNG8, GJC2, C8orf74, CRP, NLRC5, PTGER4, FAM9C, ACE, SPINK5, MEOX2, F8, HLA-DRA, SPATA31A3, HOXA4, AIF1L, KRT6A, LYL1, HLA-DRB5, DRC7, PZP, GPIHBP1, GIMAP1-GIMAP5, LCN8, PCDH1, F11R, GPR4, MAP1LC3B2, S100A3, LRRC55, MYO10, RIPK3, CCDC154, SLCO4A1, PDZK1IP1, GNAQ, SH3BGRL2, PTPRB, BATF2, TRIM64C, FCN2, OR1L1, DDX47, PIWIL1, MIER2, SIN3B, IFITM2, TMEM132A, ECSCR, CMIP, AIPL1, MAB21L4, PLSCR1, RAPGEF3, HHEX, FAM89A, IFI44L, SHC2, ENTPD1, ID3, PLEKHG1, SEC14L1, PTGDR, KLF4, CAVIN2, ZNF160, HOXA2, ROBO4, C19orf33, PALD1, GATA3, TMEM88, GRAMD1A, PAXX, MRPS18A, NRN1, SULT1C3, SPNS2, SEMA6B, ADAM15, FUT7, CCDC85A, ITGA6, SLC16A13, IFITM1, PLEKHG6, VASH1, ANKRD33, CD93, PRKAB1, FXYD5, RNASE10, CH25H, ADGRL4, TM4SF1, HEPACAM, NEDD9, FLT1, SOX13, LPAR6, TTLL10, ACR, IGF2, CD300LG, IFT140, KANK3, ESAM, OR10X1, SMPDL3B, MGLL, GPR174, GIMAP5, VAT1, N4BP3, HLA-DQB2, KCNB1, C2CD4B, NUDT14, KNOP1, KLK11, SWAP70, NDUFA8, SPINT2, TMEM26, ST8SIA6, TBXA2R, LCN10, SLFN11, MYO1E, TNFRSF10C, DNAJB8, ROBO3, SNCG, DTX3L, SOX18, HLA-B, SLC22A8, HSPA12B, OR10K2, GIMAP1, BTNL9, MC1R, THSD1, LNX1, ENDOU, AFAP1L1, CASP10, TSHZ2, VWF, RAPGEF5, TUBB2A, TPM4, VAMP5, XKR8, RPS21, ADAM28, C1orf210, CCL17, F7, CA8, NKPD1, FGD5, LGALS7B, PIK3C2B, ICAM4, VEGFC, FABP4, KLK13, RAPGEF1, MOV10, OR10G8, PSORS1C2, SOX7, IL32, TAF1C, A2M, GIMAP6, TAL1, CLDN5, SLC12A9, FAM167B, DLL4, MFSD6, CREB3L3, RASIP1, FGR, CYYR1, NPS, MFNG, AFDN, TUSC2, TNFRSF10B, SNAI1, ENTPD2, TNFRSF10A, LDHAL6B, AQP1, RP1L1, TCF4, KLF2, PODXL, DELE1, CYP1B1, ZNF792, C6orf141, CT47B1, CLIC3, CX3CL1, TEK

Column: 41586_2022_5060_MOESM14_ESM.xlsx-Fib-name
Genes (453): TMEM278, GPRC5A, HEYL, PTGIR, TNN, EDA2R, EPYC, ERP27, SERPINA3, SERPINF1, TBX15, LTBP2, LASP1NB, FN1, MRC2, ASB13, SH2D2A, OSR2, RNF112, ABCA10, FOXS1, LCP2, PRTN3, COL1A1, LOXL3, GOLGA6A, CUBN, FBLN5, MMP19, FST, MFAP4, FNDC1, DACT2, LMO3, PCDHGC4, ECM2, PDGFRB, CYS1, SAMD11, PLEKHH2, F2RL1, VCAN, AREL1, GLIS3, EFCC1, INHBA, LPCAT2, DDR2, SCG5, DCN, IL15RA, PLAC9, C1RL, DDI1, PRKAG3, GNA14, ADAMTS2, COL6A2, CARMIL1, MATN2, MC1R, PABPC5, BPI, SLC7A4, MMP23B, IGSF10, PRDM8, VIT, SERPING1, MAML2, COL5A2, TNXB, ARSI, EPHA1, EPCIP, FBN1, AWAT1, PTGFR, EBF3, FOXC2, NOTCH2, NOX4, CFH, LRIT1, PTGS2, DPYSL3, NPHS2, TMEM270, MOXD1, PLA2G4A, FNDC8, DOK1, ELANE, SARDH, HOXB2, MSC, GPC4, LGR4, TBX18, FAP, TSPAN6, CCNI2, TGFB2, PTGES, TCF21, SRPX2, SHISA2, OR51Q1, SCARA3, PRKX, ITIH5, EGFR, BGN, RHPN2, PLTP, PRELP, CYP1B1, ACSM1, F2RL2, BHLHE40, NPPC, RANBP3L, OMD, RORA, CDX1, CHRD, S100A4, ADAM33, FMO2, FBLN1, NBPF20, SMURF1, ITPRIPL2, MYMK, ERRFI1, SNAI2, MAMDC2, RDH8, CCN2, TANC2, LAMC1, PDGFD, GPRC5D, PARP16, AKR1C2, GSX2, STON2, CST9, SCARA5, AFP, OR5M8, KERA, FAM171A1, FBXO47, AKT3, CABLES1, MGP, C1GALT1C1L, BHLHE22, GLI2, GGT5, NGFR, PLA2G2A, PLA2G2E, DCLK1, ART4, EBF1, FAIM2, COMP, ECM1, IL1R2, GPX8, PLET1, FAM170B, GAS1, EPB41L2, DYNC2LI1, PKNOX2, CCL8, ABCA6, P4HA3, CCL20, S100A5, RCVRN, PCDHGC5, C11orf96, MUSK, CBR3, ASPN, PF4, ADH1C, SLFN13, RAET1E, TMEM119, DIO2, GPR88, LVRN, OLFML3, BMP4, PODN, ST8SIA1, SLC38A5, CNOT12, BDKRB1, EMP1, C7, EBF2, SULF1, CCDC80, TMEM98, CAPN5, PLXDC1, CXCL6, STX1B, KIRREL1, FREM1, C1R, COL6A3, THBS2, CP, COLEC12, COL15A1, ADH6, AKAP12, TRIM9, FXYD2, PCDHGC3, PAMR1, RAB23, KLHL26, KCNK16, IFI16, SASH1, PSAT1, ATP10A, CPA1, THPO, PCDH18, POU2AF3, ADGRA2, MTCL3, PRRX2, APCDD1, ANTXR1, ADAM12, SPSB1, CMKLR2, LRRC17, PLEKHG7, ABCA9, STRA6, MEOX1, CMKLR1, APLNR, CXCL9, FIBIN, PF4V1, GASK1A, MXRA8, RHOJ, PLA2G5, PRPF18, CRABP2, VEPH1, MYRFL, SPON2, APCDD1L, PLSCR4, HAS2, C5orf58, GALNT7, ALDH1A3, AKR1C1, HMCN2, C12orf60, CYP27A1, FAM163A, AOX1, CRISPLD2, FOXL1, SDC2, VGLL3, C1QTNF7, COLGALT2, FAM43B, CLMP, COL6A1, BNC2, RBP5, UAP1, CD101, RTKN, CAMP, TC2N, ABCA8, TMEM92, RERG, LPAR1, C11orf97, SERPINE2, HAS1, PLEKHA6, LOX, CLCA1, S100A3, EHD2, ACKR4, COL6A6, TSHZ3, TIMP1, EPB41L3, PID1, SPON1, FBLN2, EPHA3, MN1, DRAM1, NNMT, PRR5L, BICC1, COL8A1, CDO1, TNC, SCN7A, TAGLN, TNS4, RGR, CAPN6, RNASE13, BMP6, COL4A4, BOC, TMEM200B, DEFB124, LIF, DNM1, THSD1, HTR4, FAM114A1, CCIN, KIAA0408, OLFM2, LAMB4, TNFAIP6, ELN, SERPINE1, GLIPR2, IGF1, MRGPRF, CORO2B, PNMA8A, TMEM59L, OAF, FGFR4, CPA5, FMO3, DUT, MYH13, DTX4, DTX1, LOXL2, GAS7, AFAP1, COL5A3, BMPER, CCDC8, CCL11, LHFPL2, LARP6, SH3PXD2B, CCDC42, GFPT2, GPR153, PRTFDC1, CDH19, BTG3, CXCL1, VIM, CCDC87, MXRA5, IL16, SEPTIN11, PALM3, TMC3, NUGGC, LRRN4CL, REM1, PTGIS, PDGFRA, NT5E, OGN, ITGBL1, SLC1A7, AXL, PXDN, COL14A1, C3, SMIM3, RTL3, RGS4, ADH1A, RTP4, COPS8, LAMC2, MGST1, TMEM45A, STUM, LAMB1, FNDC7, TWIST2, EVC, CCL2, S1PR2, OMP, CYP4X1, ADAMTS5, KIAA1755, HORMAD2, CREB3L2, SERTAD4, CEP152, TPBG, MEDAG, RBM43, CFD, IL33, CCN6, P2RY4, WFDC9, ABI3BP, FLRT2, MFAP5, PON1, COL12A1, SOX8, CD200R1L, LUM, DAW1, TREX2, CENPP, SVEP1, AMOT, COL1A2, ADH1B, F2R, MAP1LC3C, CSNK1A1L, COL3A1, EFEMP1, COL5A1, NAT14, CILP, PTX3

Column: 41586_2022_5060_MOESM14_ESM.xlsx-Lymphoid-name
Genes (1022): TMPRSS11E, CAPSL, ANKRD22, FAM187B, CYP2C18, OR4D1, ZNF804B, ZRSR2, PTPRQ, LMNB1, HSPA6, APOC3, BRDT, TARP, UGT2B7, CDC42SE2, OR5T1, TG, H2BC14, ARG1, SPANXN3, CYP2C9, AMZ2, SYT1, AMTN, ITM2A, CT83, CYBB, RGS9, GRIK2, ADAD1, CASP8, TIGIT, CHRM3, H2BC17, MSR1, TOX, NMBR, H4C6, ISG20, DACH2, EPHA6, TNFAIP8, INSL4, PIK3C2G, LTA, DEF6, TSPAN5, MTERF4, CCL5, GPR25, REG3G, L3MBTL3, KIR2DL3, H4C13, NFKBID, CRYBG2, H2BC9, ORM2, ATG5, PIK3IP1, ITK, PRDM8, PECR, TMEM244, RTL3, C19orf84, OSM, IL21R, TMIGD2, TRIM14, GABRG2, DPP10, PTPRD, H3C11, APBB1IP, PPAN-P2RY11, TBKBP1, TYR, USP20, GPR82, DHRS13, CASP12, MAGEC1, TMIGD1, FANCA, GATA3, TNFRSF9, PVRIG, AKNA, DYTN, CALHM1, OR4C46, CXCR2, ANO3, KLRC4, ZG16, SH2D3A, EYS, SIT1, KRTAP10-9, NRXN1, CYSLTR1, SPN, TSPAN8, DDIAS, PIK3CD, CDKL2, GPR18, CAMK4, CHI3L2, PLAAT2, NLRP6, SNX20, KLHDC7B, AGTR2, CLN3, PTGDR, RPAP2, FMNL1, DPEP2NB, MFNG, RBL2, DRD3, GIMAP8, OR4A16, SEMA3E, AFM, ITGB2, H2BC13, SPP2, CRISP2, TTC39C, ITGAE, CD8A, KIR3DL1, NPFFR2, HCST, RNF166, NELL1, MCUB, GRK6, DRC2, PABPC4L, HNF4G, H4C12, KIR2DL4, OR5D16, SLC4A10, CGAS, RGS21, CADM2, OTUD5, DENND1C, UBAC2, TNIP3, DEFB112, OR5F1, CARD16, ZAP70, CARD11, CEP78, CDH10, OR4K15, UFL1, HEMGN, GLB1, GLCCI1, ACTRT1, SLITRK6, HLA-E, RADX, TTLL10, EOMES, TEX48, VIP, NCAM2, TXK, RHOH, PFN3, GFI1, FLOT2, MORN3, FCHO1, IL2RG, ZFR2, PTGER2, STXBP5L, LFNG, CSN2, ANKRD44, ODAM, RNF157, MDFIC, PLAAT4, IL10, IL7R, CCL3, ZBP1, GPR65, ZPBP2, PLAC8, MUC15, SYTL2, SELPLG, CORO1A, KLRD1, BICDL1, NCR1, MAGEB16, LAPTM5, H3C4, GCSAM, CNR1, GIMAP7, UGT2B28, IL17C, TMEM156, TBX21, IL2, CENPE, SLA, FAM174A, PIM2, SV2C, MAGEB2, CFAP299, FYN, VSTM2A, PRR5L, CNOT6L, TUBB4A, TSPAN19, FAM47A, H4C8, SH2D1A, OR8K3, SLCO1B3, ERAP2, GBP5, CD6, RGS18, H1-5, P2RY10, KRTAP12-4, MUCL1, SELP, SLC30A7, TRMO, SLC35B3, MDGA2, STARD3NL, OPRPN, FSIP2, VAV1, OR4K2, CNTNAP4, CD69, FUT9, MAGEC2, OR8H1, UGT2A3, BTLA, ANGPTL6, TNFRSF4, KLHL1, R3HDM4, WDR86, KRTAP25-1, CCL4L1, PSTPIP1, ARF6, THEMIS2, HKDC1, MMP25, DNAH6, UGT2B17, MC4R, DUSP22, SLAMF1, RIT2, NECTIN3, ADAM7, GALNTL6, PSD4, F2R, TBC1D3B, TPM4, EMB, GLIPR1, SLCO1A2, HAVCR1, CDH7, PBX4, TNFSF15, POU2F2, PTPRZ1, C8orf34, SOX14, IZUMO3, RTKN2, SMIM35, KLRC3, HHLA2, PAQR8, PRKCB, TENM1, NKAIN3, ASTL, PRSS1, MALRD1, REDIC1, RUNX3, PIP4K2A, TSPOAP1, NDST4, SLC38A1, OR4D2, ALOX5AP, SSTR3, MAGEE2, MMP23B, GULP1, FNBP1, SAG, GTPBP8, CCDC88C, ROBO1, KRTAP10-8, GIMAP1-GIMAP5, ADGRG5, SMR3A, UGT2B4, OR8J3, APOBEC3C, H3C10, CFHR4, ADAM18, ESM1, MPZL3, POM121L12, TERT, DCAF8L1, FCGBP, ARHGAP45, EVI2B, RERGL, CLDND1, GML, LIM2, ADAMTS20, SIGIRR, CNTNAP2, FSTL5, ARHGEF1, KLRF1, ANXA1, GPR171, PRKCQ, KLRF2, OR5T3, IRF4, RAB27A, NPY2R, CD40LG, TRAF5, NETO1, C21orf91, FGFBP2, CCDC167, FCRLB, SLITRK4, PPFIA2, HLA-F, PRF1, SLC34A1, CYRIB, LEF1, KRTAP12-3, BTN3A1, S100P, PCED1B, FAM131B, SLC39A10, CCL4L2, LYZL6, SAMSN1, OR4A15, LGSN, CMTM7, OR2J2, SLC6A15, SCN2A, CDH12, SYT10, TESPA1, GNG2, CYTIP, TTC9, ERBB4, MYO1G, KLRC4-KLRK1, IL2RB, ZNF716, RETNLB, LCP2, KLRB1, NCK2, TRERF1, CYP2F1, TRAM1L1, EPHA3, HTR1E, CSN1S1, VPS16, SORL1, STPG2, GZMA, ATRNL1, HACD4, RIPOR2, BCL11B, GIMAP2, UCP3, GPR183, KRT85, TRIM51, ZNF831, ENTHD1, PTH2R, CALHM3, SPANXN4, TUBA4B, NKG7, VAV3, STAT4, POU3F4, ZBED2, DOCK10, PPP1R16B, FCRL3, SMAP2, FXYD5, NBPF14, NCR3, CRISP3, ELF4, TRAT1, MMP7, PRR27, CNBD1, LIPK, CCL3L3, KIF21B, OR8U1, UGT2B10, NABP1, KCNJ3, PTPRCAP, ADAM29, GRIA2, UCP2, ARAP2, LRP1B, SELL, SMPDL3B, ATP6V1G3, ASPM, GRAP2, SOX5, STK4, H3C8, IPCEF1, SHISAL2A, GABRA6, TREML2, CD2, PRMT6, SAMD9, ACTL9, ELOVL6, IAPP, RLN1, ST8SIA3, BRINP3, GABRA2, SMR3B, CCL23, SASH3, CTSC, TMEM196, IL19, SUPT4H1, PCDH10, STXBP2, PSMB8, RAB27B, FOXJ1, NDC80, CYLC2, CD48, LRRC4C, SLC17A3, ATG16L1, ERMN, TIMD4, SLC16A6, KRTAP13-2, MAGEB5, SLFN5, OR5I1, HTR2C, TSTD1, NELL2, CLEC12A, SPON2, ISL1, NECTIN4, KLRK1, RAC2, TENT5D, LCP1, SUSD3, NLRP7, ICOS, SUPV3L1, CCL18, KRT72, GALNT13, KCNC2, EPHB6, LAIR1, ARHGAP9, INPP5D, PYHIN1, CD226, MRPL10, CD96, CASP5, RNF125, NEUROD4, PDHA2, CSN3, SLC9C2, SCML4, JAML, SPOCK3, OLIG3, APOBEC3G, PATL2, TMPRSS15, SULT1B1, APOBR, CEACAM21, ARL4C, FCGR3A, CLEC2D, H3C12, CNKSR2, VWDE, CCR2, KCTD8, LYAR, CMC1, TRHDE, CD247, SLFN13, RINL, GZMK, OR13C8, OR5D13, LIPM, SMARCE1, MAPK13, LPAR4, ERN1, TBC1D10C, STK16, SH2D2A, CASP4, GABRG1, ACP7, ADGRL3, MATK, H3C7, SPANXN1, RASSF5, SNTG1, RMI2, MUC7, OR8U3, ROBO2, BCL2, OR8I2, DEFB113, PLPPR5, SLFN12L, ARMH2, XCL2, CD44, CENPW, ADAM2, SIRPG, ASPRV1, TEX13B, TNFSF8, GRIA4, TMPRSS6, GLOD5, APBB1, MCTP2, BIN2, CCR1, CCL15, ANKRD31, PCDH15, GLB1L, SLA2, KRT2, CD79A, KRTAP16-1, MAGOHB, CORO1B, CFAP47, PTGER4, IL26, GPR68, MYBL1, TRPM8, CD7, SCIMP, RCAN3, LRFN5, KERA, PDE3B, IL10RA, GZMB, PRDM13, SLAMF7, HTN1, BORCS5, ARHGAP30, HTR1A, STMN3, H4C7, BTN3A2, CNTN5, TC2N, PKHD1, GNGT1, FYCO1, APOBEC3H, EVI2A, IL23R, CYBA, GABRA1, TNFRSF18, PDZD4, SLC6A14, FSD1, S1PR5, ATP8B2, CLEC2B, CLCA2, BCHE, KCNH7, CCDC160, ITGAL, CRTAM, CRYBG1, ZWINT, FIRRM, SP140, UBXN11, GRID2, DNAH7, H2BC15, LRRC46, PTN, STK17B, PLK4, STAP1, TAGAP, TMC8, C16orf54, MBOAT4, CD28, SLCO1B1, THSD7A, SCN3A, IFNA16, LTB, TNF, CCL16, RASGRP1, NCK1, LRRIQ1, PRDM1, CD300LF, CLEC2A, GMIP, CALB1, CD300A, LAX1, LUZP2, TYROBP, SPNS1, OR13F1, RDM1, LRRC63, CEMIP2, ANKRD7, HBS1L, INSL6, CYP2C19, CCR3, RPS6KA6, H4C11, APBA2, MAGEB10, VSIG4, RASA2, CD3E, LMNTD2, GALNT3, SYTL3, UXS1, WNT10A, GBP2, OR14I1, CD53, KLRG1, SEPTIN6, NOL4, H3-5, SLAMF6, FGD3, CBLN2, DAOA, XCR1, CD244, HDC, CD3G, TRAF3IP3, CCDC178, HENMT1, CDC14A, JAK3, RASSF7, CTU2, CYLC1, TBX22, ANXA2R, STATH, IQGAP2, PGK2, ECSCR, TMSB4X, PARP15, CXCR3, TRIM48, SKAP1, CCR4, NRG3, OR8H3, SPANXD, RAB5IF, OR9G4, CD52, SLITRK5, GALNT6, CSMD3, GCNT4, FASLG, GARIN3, IRAG2, GPR132, ST8SIA4, BEX2, IL3, ZNF652, OPRM1, CST7, NEIL3, DUSP2, SPAG16, CXCR6, SLITRK3, SEMA4D, PTPN7, PCLO, PDCD4, RTP5, SGSH, MGAT4C, HLA-DQA2, IL37, ITGA4, PTPN22, ARHGAP25, SGCZ, BLTP1, SLCO4C1, CABS1, FCMR, NAALADL2, GIMAP1, SAMD3, OR5T2, CFHR5, ADGB, NUP210, GPR15, F12, KLRC1, COL11A1, OR4A5, DCAF8L2, DDX39A, TFPI2, IFNL1, DUS2, MPZL2, OR4C6, CXorf65, KRTAP19-6, S1PR4, FOXR2, OR5J2, CFHR2, CASP1, EML4, NLRC5, IKZF3, LGALS9B, ZNF80, FCGR3B, RUNX1, KCNA3, UGT2A2, RESF1, H2AC13, DENND2D, CDC16, UBASH3B, FAM107B, TNFSF14, CD200R1, KIR3DS1, BCL2L15, SMKR1, CD70, HGF, DAD1, CYTH4, FDCSP, PIK3R5, CD3D, IFNE, GLB1L2, ARHGDIB, APOBEC3D, OR4C15, BCL2A1, AGMO, CDH9, ZNF101, ARPP21, QPRT, CNTN6, KHDRBS2, CD8B, RYR1, PRDM9, SBK1, SLCO6A1, IL18R1, IKZF1, ICAM2, SCN9A, TRAF1, EMP3, PCP2, WIPF1, CDH18, TRPC3, CLIC3, PTPRC, KRT33A, MKI67, ACY3, SLC35G3, LIMD2, CCR5, GLRA3, MSH3, MAGEC3, AOAH, UGT2B11, IGSF6, LINGO2, H2AC12, IFNG, OR13C5, POF1B, PCDH11X, COX7B2, KCND2, MS4A5, SLITRK1, CSMD1, ZBED4, DCAF12L1, IL32, TEX47, ADGRE1, ZNF804A, TMEM200A, HLA-B, ASCL1, RFX6, RTN4IP1, ITPRIPL1, THEMIS, GIMAP4, ALX1, CNTN3, ORAI2, AKAP7, GATA1, TMPRSS11A, IFITM5, OR51V1, CD79B, DTHD1, ZC3HAV1, BANK1, RGS1, DEFB114, CXCR4, SI, PARP8, SEMA3D, TFR2, CPXCR1, TRABD2A, H1-3, PRR20B, SPEF2, HTN3, CD5, FYB1, UBASH3A, LPAR2, GRM5, GPR174, FCGR2A, PLEK, OR2A25, M6PR, OASL, ZNF683, TNFRSF10A, PPAN, ABI3, UBE2NL, LST1, KISS1R, ATP6V0A4, LAT, STK26, RPL10L, MYB, LY9, SP140L, SOWAHD, CXCR5, RLN2, SAMD9L, UGT2A1, CNTN1, OR8K5, TACR3, EPHA5, PPIAL4G, CDC50B, CD84, LRRTM4, ADGRE5, NKAIN2, OR5AS1, SEMA3A, SRGN, ARHGAP15, GRM3, EDIL3, GZMH, LY75, TMC6, INAVA, IL7, HS3ST5, HSH2D, RMDN3, NXPH1, DNAH5, OAS2, MARCHF1, LCK, TGIF2LX, SLC52A1, GPRC6A, NEUROD6, CASS4, BIRC3, TRIM22, XPO6, C3orf85, GFRAL, CCL3L1, IL18RAP, SNAI3
